Paper: PMC5976687
Gene lists read by software from the paper's tables and supplementary files (Rummagene). Names were converted to human gene symbols, whatever the organism studied; row order is not kept.

Column: 40610_2018_Article_95.nxml--Gene_name
Caption: key players in chromatin biology and epigenetic master regulators (see a summary in Table **1**)  Summary of epigenetic master regulators implicated in prostate cancerMethyltransferasesNSD2EZH2SUV39H1 (KMT1A) SETDB1 (KMT1E)SUV39H2 (KMT1B)SMYD3PRMT5DemethylasesLSD1JARID1B (KDM5B)JARID1C (KDM5C)JARID1D (KMD5D)PHF8JMJD2A (KDM4A) JMJD2C (KDM4C)JMJD1A (KDM3A)JMJD2B (KDM4B),JMJD3 (KDM6B)DNA methylationDNMTsGSTP1Histone acetylationP300SIRT1SIRT2BET bromodomain epigenetic readersBRD4TRIM24CHD1Pioneer transcription factorsFOXA1GATA2Epigenetic regulators of lineage plasticitySOX2MYCMYCNOncogenic pathwaysHsp90DAB2IPRB1ACK1
Genes (21): RB1, TRIM24, CHD1, EZH2, SIRT2, KDM1A, GATA2, SOX2, GSTP1, DAB2IP, NSD2, TNK2, PHF8, SMYD3, SIRT1, HSP90AA1, MYCN, PRMT5, BRD4, FOXA1, MYC
